Paper: PMC12112436
Source: Rummagene, which extracts columns of genes from supplementary tables. Genes are given as human symbols even where the study used another organism, and not in the table's order.

Column: ijms-26-04769.nxml-Table_1-Gene_Symbol
Genes (11): CDCA3, COL11A1, EPGN, GRIK2, GTSE1, HAPLN1, KIF20A, MMP3, PHACTR3, TMEM158, WFDC1
